Paper: PMC11970777
Source: Rummagene, which extracts columns of genes from supplementary tables. Genes are given as human symbols even where the study used another organism, and not in the table's order.

Column: KTRN_A_2452711_SM6507.xlsx-Sheet1-Supplementary_Table_1_List_of_canonical_p53_network_genes
Genes (104): ABCA12, ACER2, ACTA2, AEN, ALDH1A3, ANXA4, APOBEC3H, ASCC3, ASTN2, ATF3, BAX, BBC3, BLCAP, BLOC1S2, BTG2, CCDC90B, CCNG1, CD82, CDIP1, CDKN1A, CEL, CLCA2, CMBL, CPEB2, CSF1, CSNK1G1, DCP1B, DDB2, DDIT4, DGKA, DHRS3, DNAI3, DUSP14, DYRK3, E2F7, EDA2R, EPS8L2, ETV7, FAS, FBXO22, FBXW7, FDXR, FHL2, GADD45A, GDF15, GPR87, INPP1, KCNN4, LIF, MDM2, MIMS2, NHLH2, NINJ1, NOTCH1, NTPCR, ORAI3, PADI4, PANK1, PDE4C, PHLDA3, PIDD1, PLK2, PLK3, PLXNB2, PMAIP1, PPM1D, PRDM1, PRKAB1, PRKX, PSTPIP2, PTP4A1, RAP2B, RNF19B, RPS27L, RRAD, RRM2B, SCN4B, SERPINB5, SERPINE1, SERTAD1, SESN1, SESN2, SFN, SLC12A4, SLC30A1, SPATA18, SULF2, SYTL1, TM7SF3, TNFRSF10A, TNFRSF10B, TNFRSF10C, TNFRSF10D, TP53I3, TP53INP1, TRAF4, TRIAP1, TSPAN11, VWCE, XPC, ZMAT3, ZNF337, ZNF561, ZNF79
